Paper: PMC8770635
Gene lists read by software from the paper's tables and supplementary files (Rummagene). Names were converted to human gene symbols, whatever the organism studied; row order is not kept.

Column: 41598_2022_Article_5021.nxml--DEGs
Caption: 198 genes, with the most significant difference of Cor = 0.5659 and P = 0.00021**3**  The Pearson Correlation and P-values between DEGs and IDDC2CD2GSTP1SGK1CD63LUMSCRG1C1SREEP5CLIC1
Genes (9): C1S, C2CD2, CD63, CLIC1, GSTP1, LUM, REEP5, SCRG1, SGK1
